Gene lists read by software from the paper's tables and supplementary files (Rummagene). Names were converted to human gene symbols, whatever the organism studied; row order is not kept.

Genes (7): CEBPA DDR2 ICAM1 IDO1 MMP2 PTEN ROS1
Column: 12935_2020_Article_1301.nxml--Downstream_target
Caption: the relationships between circRNAs and immune cells are summarized in Fig. 3 and Table **1**  Representative circular RNAs targeting immune cellsDDR2IDO1IL-13 and IL-6/HI1FA, ADAM10TET1,5hmCMMP2IL-6, IL-1β and TNF-αICAM-1PTENPTEN, ARG1 and iNOSROSCEBPA

Paper: PMC7268656
